Paper: PMC7101429
Gene lists read by software from the paper's tables and supplementary files (Rummagene). Names were converted to human gene symbols, whatever the organism studied; row order is not kept.

Column: 41598_2020_62508_MOESM1_ESM.csv--node1
Caption: the highest prediction score. Additional information is available along with annotations (Additional file Table **S1**)  Supplementary Table S1
Genes (216): AADACL3, AADACL4, ABL2, ACADM, ACP1, ACTL8, ADIPOR1, ADPRS, AHCTF1, AKT3, AMPD2, ANGPTL1, ARHGEF2, ARID1A, ARID4B, ARNT, ARV1, ASPM, ATF3, ATP2B4, ATXN7L2, ATXN7L3, BCAS2, BCL10, BCL2L15, BCL9, C1orf21, C1orf35, C1orf74, CACHD1, CAMTA1, CASP9, CASZ1, CCN1, CD5L, CENPF, CENPL, CHD5, CHTOP, CLIC4, CLSPN, CMPK1, CMPK2, CNIH4, CNST, COL11A1, COL16A1, CPT2, CREG1, CRP, CRTC2, CRYZ, CSDE1, CSRP1, CYP4B1, CZIB, DBT, DCLRE1B, DDX59, DEPDC1, DIRAS3, DNAH14, DPH5, DPT, DUSP10, DVL1, ECI1, ECM1, EDEM3, EGLN1, ELOA, ENAH, ENO1, EPHA2, EPS15, ESPN, ESRRG, EVI5, EXTL1, EXTL2, FAM20B, FAM78B, FAS, FBXO2, FBXO28, FCGR2B, FCMR, FH, FMO3, FNBP1L, FPGT, FUBP1, GADD45A, GALE, GBA1, GBP1, GBP2, GBP5, GJB3, GLMN, GNL2, GON4L, GPA33, GPR37L1, GSTM1, H2BC13, HAO2, HDAC1, HEATR1, HES2, HES3, HJV, HMGCL, HMGCS2, HP1BP3, IFI6, IL22RA1, INAVA, INTS11, JAK1, JUN, KCNJ14, KIF1B, L1TD1, LCK, LRRC39, LRRC40, LRRC41, LRRC8D, MAN2A2, MEAF6, MECR, MFAP2, MFN2, MFSD2A, MIB2, MIER1, MINDY1, MMEL1, MTFR1L, MTHFR, MUL1, MUTYH, MYH11, NBPF3, NDC1, NGF, NIBAN1, NOL9, NOTCH2, NRAS, OMA1, OVGP1, OXSM, PARK7, PINK1, PLOD1, POT1, PRMT6, RAD54L, RAP1A, RBFOX2, RBM15, RCC2, REG4, RHBDL2, RHOC, RLF, RNF11, RNF220, RPA2, RSPO1, S100A1, SDC3, SDHB, SFPQ, SGIP1, SH3BGRL3, SLC16A1, SPSB1, STIL, SYCP1, SZT2, TACSTD2, TAL1, TENT5B, TENT5C, TGFBR3, THRAP3, TIE1, TMCO4, TMEM201, TMEM222, TMEM50A, TMEM59, TMEM69, TOE1, TRAPPC6A, TRIT1, TSHB, TTC39A, UBR4, UROD, USP1, USP48, VAV3, VPS13D, VTCN1, WARS2, WDR77, YBX1, ZCCHC17, ZMYM1, ZNF436, ZYG11B, ZZZ3

Column: 41598_2020_62508_MOESM1_ESM.csv--node2
Caption: the highest prediction score. Additional information is available along with annotations (Additional file Table **S1**)  Supplementary Table S1
Genes (1507): AARS1, ABCC8, ABCG5, ABHD11, ABHD16A, ABL1, ACAA1, ACAA2, ACACA, ACACB, ACADL, ACADM, ACADS, ACADSB, ACADVL, ACAT1, ACAT2, ACLY, ACOX1, ACOX3, ACP1, ACTL6A, ACTN1, ACTR2, ACVR2A, ADAM2, ADAM20, ADAM21, ADAM30, ADAM9, ADIPOQ, ADIPOR2, ADK, ADM2, ADRB2, ADSS1, ADSS2, AFG1L, AFP, AGMO, AGPS, AGRP, AGXT, AGXT2, AHCYL1, AHR, AK4, AK8, AKR7A2, AKR7A3, AKT1, ALAD, ALAS2, ALB, ALCAM, ALDH2, ALG6, ALKBH8, ALPK1, ALPL, ALYREF, AMPH, AMT, ANGPT1, ANGPT2, ANGPT4, ANGPTL1, ANGPTL7, ANLN, ANXA2, ANXA6, AP1M1, AP1M2, AP1S1, AP2A1, AP2A2, AP2M1, AP4E1, AP4M1, AP5M1, APAF1, APEX1, APEX2, APPL1, APRT, AQR, ARAF, ARHGAP1, ARHGAP35, ARHGDIA, ARHGDIB, ARHGDIG, ARHGEF3, ARID4A, ARL13B, ARMC1, ARNT, ARRB2, ASAH1, ASB3, ASB4, ASB6, ASB9, ASH1L, ASPM, ATF2, ATF3, ATF4, ATG16L1, ATG4C, ATG4D, ATG5, ATIC, ATM, ATP4B, ATP6V0A2, ATR, ATRIP, ATXN7L2, ATXN7L3, AUH, AURKB, AXIN1, AXIN2, AZIN1, B3GAT3, B4GALT1, BAALC, BAIAP2, BAMBI, BANP, BBOF1, BCKDHA, BCKDHB, BCL2L1, BCL2L11, BDH1, BEND5, BHMT, BHMT2, BIRC2, BIRC3, BIRC5, BIRC7, BLM, BLTP1, BMP2, BMP6, BMS1, BPGM, BRAF, BRD9, BRMS1, BSG, BTLA, BTRC, BUB1, BUB1B, BUD31, BZW1, C1QA, C1QBP, C1R, C1S, CACNA1G, CACNB1, CALM1, CALM2, CALM3, CALML4, CAPNS1, CAPZB, CARD10, CARD11, CARD9, CASK, CASP3, CAT, CCAR1, CCDC137, CCDC149, CCDC17, CCDC171, CCL28, CCN2, CCNA2, CCNB1, CCNB1IP1, CCNF, CCT3, CD22, CD247, CD2AP, CD40LG, CD5, CD79A, CD79B, CD80, CD86, CD8A, CDC34, CDC40, CDC42, CDC45, CDC5L, CDC7, CDCA8, CDK1, CDK12, CDK4, CDK8, CDX2, CENPA, CENPE, CENPH, CENPI, CENPK, CENPM, CENPN, CENPO, CENPQ, CENPT, CENPW, CEP295NL, CEP63, CERS3, CFL1, CFL2, CFLAR, CGA, CGAS, CGN, CH25H, CHCHD10, CHD3, CHD4, CHEK1, CHPF, CHPF2, CHST9, CIROZ, CISD3, CLASP1, CLASP2, CLC, CLDN4, CLDN7, CLEC2A, CLIC2, CLIC5, CLIC6, CLK2, CLNS1A, CLPP, CLTB, CLTC, CMPK1, CMPK2, CNPY3, COBL, COG1, COG2, COG3, COG7, COL10A1, COL12A1, COL13A1, COL1A1, COL1A2, COL24A1, COL2A1, COL3A1, COL4A1, COL4A2, COL4A5, COL5A1, COL5A2, COL5A3, COL6A1, COL6A2, COL8A1, COL9A1, COL9A2, COLGALT1, COMMD1, COX6C, CPAP, CPOX, CPT1A, CPT1B, CPT1C, CRAT, CRB3, CREB1, CRH, CRK, CRKL, CS, CSGALNACT1, CSGALNACT2, CSK, CTCFL, CTLA4, CTNNB1, CTNND1, CTTN, CUL1, CUL2, CUL4A, CUL5, CUL7, CWC22, CYBRD1, CYCS, CYP1A1, CYP1A2, CYP1B1, CYP27A1, CYP2A6, CYP2B6, CYP2C9, CYP2D6, CYP2E1, CYP3A4, CYP7B1, DAAM1, DAO, DCN, DCXR, DDB1, DDIT3, DDIT4L, DDOST, DDX27, DDX39B, DDX54, DECR1, DEPP1, DHTKD1, DHX16, DHX8, DHX9, DIABLO, DKK1, DLD, DLGAP5, DLL1, DLL4, DMAP1, DMC1, DMGDH, DNAH1, DNAH10, DNAH11, DNAH12, DNAH17, DNAH5, DNAH6, DNAH9, DNAJC17, DNM2, DNMT3B, DOK1, DPAGT1, DPH1, DPH2, DPH3, DPH6, DPH7, DPP4, DPPA4, DPYD, DPYSL3, DR1, DRAM1, DRC5, DSTN, DTL, DVL2, DYNC2H1, DYNLT3, ECHDC1, ECHS1, ECI1, EDEM1, EDEM2, EEF2, EFCAB7, EFNA1, EFNA2, EFNA3, EFNA4, EFNA4-EFNA3, EFNA5, EFNB1, EFNB2, EFNB3, EGF, EGFR, EGLN1, EGLN2, EGLN3, EHHADH, EIF2B1, EIF4A3, ELN, ELOB, ELOC, EMD, ENTPD3, EP300, EPAS1, EPHA1, EPHA5, EPHX1, EPN1, EPN2, EPO, EPS15, ERBB2, ERBB3, ERCC1, ERCC2, ERCC3, ERCC4, ERLEC1, ERMP1, ERVFRD-1, ETNPPL, EVL, EXOSC10, EXOSC9, EXTL3, EZH2, EZHIP, FAAH2, FABP1, FANCD2, FANCI, FANCL, FANCM, FARS2, FARSB, FAS, FAT1, FAXDC2, FBLN2, FBLN5, FBN1, FBN2, FBN3, FBXL4, FBXO32, FBXO34, FBXO38, FBXO41, FBXO42, FBXO47, FBXO7, FBXO9, FBXW8, FCER1A, FCER1G, FCGR1A, FCGR2A, FCGR2B, FCHO1, FCHO2, FCSK, FECH, FGF2, FH, FIBCD1, FIS1, FKBP1A, FKBP4, FKBP6, FN1, FOS, FOSB, FOSL1, FOSL2, FOXM1, FOXO1, FOXO3, FOXO4, FRA10AC1, FRMD3, FRY, FRYL, FSHR, FTSJ3, FUBP3, FUS, FXYD2, FYB1, FYTTD1, G0S2, GALC, GALK1, GALK2, GALM, GALR1, GALT, GAPDH, GAPDHS, GART, GATA1, GATA2, GATA6, GATAD2A, GATAD2B, GBA2, GCM1, GFUS, GGA1, GGA2, GHRH, GHRHR, GJA1, GJB1, GJB2, GJB6, GJC1, GLB1, GLDC, GLI1, GLMN, GMPS, GNAI2, GNAQ, GNL3, GNL3L, GOLGA5, GPAA1, GPBP1, GPBP1L1, GPC1, GRAP2, GRHPR, GSTM2, GSTO2, GSTT1, GTF2F1, GTF2F2, GTPBP4, H2AC1, H2AC12, H2AC14, H2AC18, H2AC20, H2AC21, H2AC25, H2AC6, H2AC7, H2AJ, H2AX, H2AZ1, H2AZ2, H2BC17, H3C15, HADHA, HADHB, HAMP, HAO1, HDAC1, HDAC2, HDAC5, HEATR1, HECTD1, HECTD2, HERC2, HERC4, HERC5, HES2, HES5, HES6, HEY1, HEY2, HEYL, HFE, HHLA1, HID1, HIF1A, HIF3A, HIP1, HIP1R, HIVEP2, HMBS, HMGCL, HMGCLL1, HMGCR, HMGCS1, HMGCS2, HMMR, HNRNPA1, HNRNPA2B1, HNRNPD, HNRNPF, HNRNPK, HNRNPU, HOGA1, HP1BP3, HPRT1, HRH3, HS6ST1, HS6ST3, HSF4, HSP90AA1, HSP90AB1, HSPA1B, HSPA4, HSPG2, HUWE1, HYOU1, IARS1, IARS2, IBA57, ICOSLG, IDE, IFI35, IFIT1, IFIT2, IFIT3, IFNG, IGF2BP1, IGF2R, IGFBP1, IKBKB, IKBKG, IL10, IL10RA, IL10RB, IL12RB2, IL2, IL20RB, IL22, IL22RA2, IL24, IL3, IL4, IL6, IMMP2L, IMMT, IMPDH2, INCENP, INPP5D, INS, INTS1, INTS10, INTS2, INTS3, INTS4, INTS5, INTS6, INTS7, IRF1, IRF2, IRF3, IRF7, IRF9, ISG15, ISL1, ISLR, ITCH, ITGA2, ITGAM, ITGAV, ITGB2, ITGB3, ITGB5, ITIH4, ITSN1, JAG1, JAG2, JKAMP, JUN, JUNB, JUND, KANK1, KANK4, KAT2A, KAT2B, KBTBD8, KCNJ12, KCNJ2, KCNJ4, KCNQ1, KCNQ2, KCNQ3, KCNQ4, KCNQ5, KCTD3, KEAP1, KHDRBS1, KIAA1614, KIF11, KIF14, KIF21A, KIF23, KIF2C, KIF5A, KIF5B, KIFAP3, KIFC1, KIFC2, KLC1, KLC2, KLC3, KLHDC3, KLHL1, KLHL18, KLHL2, KLHL20, KLHL25, KLHL3, KLHL42, KLHL5, KPNB1, KRT10, KTI12, LALBA, LAP3, LAS1L, LAT, LATS1, LATS2, LCP2, LDB1, LDB2, LDHA, LEF1, LEO1, LEP, LEPROT, LEPROTL1, LFNG, LGALS3BP, LGI2, LGR4, LGR5, LGR6, LHCGR, LIN28A, LMBRD1, LMLN, LMNA, LMNB1, LMO1, LMO2, LMO3, LMOD1, LOX, LPAR1, LRGUK, LRP6, LRRC4, LRRC41, LRRK2, LSM3, LURAP1L, LY96, MAB21L4, MACROD2, MAD2L1, MAK16, MALT1, MAML1, MAN1A1, MAN1A2, MAN1C1, MAN2A1, MANF, MAP1LC3A, MAP1LC3B, MAP2K1, MAP2K6, MAP3K4, MAPK1, MAPK10, MAPK11, MAPK12, MAPK13, MAPK14, MAPK3, MAPK8, MAPK9, MAPRE1, MAPRE2, MARS2, MAT2B, MATR3, MAX, MBIP, MBOAT4, MCM2, MCM3, MCM4, MCM5, MCOLN2, MDH1, MDH2, ME1, ME2, ME3, MED1, MED13, MED14, MED16, MED17, MED24, MED4, MED8, MELK, MEN1, METAP1, MFAP1, MFAP3, MFAP4, MFN1, MFN2, MFNG, MGAM, MGAT1, MGAT2, MIEF1, MIEF2, MIF, MIPOL1, MISP, MLH1, MLH3, MLXIPL, MMRN1, MOCS3, MRGBP, MRI1, MRPL13, MRTFA, MRTFB, MRTO4, MS4A2, MSH2, MSH6, MSMO1, MTA1, MTA2, MTHFD1, MTHFD1L, MTHFD2, MTHFD2L, MTOR, MTR, MUS81, MX1, MX2, MYC, MYCL, MYH11, MYO5C, MYORG, NAALADL1, NANOG, NBPF15, NCAN, NCAPG, NCK1, NCOA1, NCOR1, NCOR2, NDC80, NDST1, NDST2, NDST3, NDST4, NDUFS3, NEO1, NEURL1, NEURL1B, NFATC2, NFE2L2, NFIA, NFKB1, NGFR, NINL, NIP7, NIPAL4, NIT2, NKD1, NKD2, NLGN3, NLN, NME1, NME1-NME2, NME2, NME4, NME6, NOC3L, NOL6, NONO, NOP14, NOP2, NOS1, NOTCH1, NOTCH2, NOTCH3, NOTCH4, NPPA, NQO1, NR1H2, NRG1, NRIP1, NSA2, NSD1, NSG1, NT5C1A, NT5C1B-RDH14, NT5E, NT5M, NTRK1, NTRK2, NUF2, NUP107, NUP133, NUP153, NUP160, NUP188, NUP205, NUP210, NUP214, NUP35, NUP37, NUP43, NUP62, NUP85, NUP93, NUTM2A, NXF1, NXT1, OAS1, OAS2, OAS3, OASL, OCLN, OGDH, OGDHL, OGFOD3, OGG1, OLIG3, OR4C3, OR52I2, OR8J1, OR8U1, OS9, OTUD3, OTUD7A, OXCT1, OXSM, OXT, P4HTM, PABPC1, PACSIN1, PACSIN2, PACSIN3, PADI4, PAFAH2, PAIP1, PARD6A, PARG, PARK7, PARP1, PARP10, PARP2, PATJ, PBK, PCBP1, PCCB, PCID2, PCNA, PDCD1, PDCD1LG2, PDE6D, PDE7A, PDE7B, PDHA1, PDHB, PDIA2, PDIA3, PDIA4, PDS5A, PDXP, PELP1, PES1, PF4V1, PFAS, PFN1, PFN2, PGAM1, PGAM2, PGK1, PGK2, PGP, PHF1, PHKG1, PHKG2, PHLPP1, PHLPP2, PHYKPL, PID1, PIGG, PIGW, PIK3CA, PIK3CB, PIK3CD, PIK3CG, PIK3R1, PIKFYVE, PINK1, PIP4K2C, PKLR, PKM, PKN1, PKN2, PKN3, PKP1, PKP3, PLCG1, PLCXD2, PLCXD3, PLG, PLK1, PLK4, PLN, PLRG1, PMS1, PMS2, PNPLA4, PNRC2, POLA1, POLQ, POLR2A, POLR2J, POLR2J2, POLR2J3, POMC, POR, POT1, POTEE, POTEF, POTEI, POTEJ, PPAN, PPAN-P2RY11, PPARA, PPARGC1A, PPIA, PPID, PPIE, PPM1A, PPOX, PPP1CA, PPP1CC, PPP1R11, PPP1R42, PPP2R1A, PPT1, PPT2, PRC1, PRDM10, PRDX2, PRDX5, PRKAA1, PRKAA2, PRKAB2, PRKACA, PRKACB, PRKACG, PRKAG2, PRKAR1A, PRKAR1B, PRKCB, PRKCE, PRKCQ, PRKD1, PRKG1, PRKG2, PRKN, PRKX, PRMT5, PRPF19, PRPF3, PRPF8, PRSS57, PSAP, PSEN2, PSMA7, PSMB1, PSMC1, PTCH1, PTEN, PTGIS, PTK6, PTN, PTPN11, PTPN22, PTPRC, PTRH2, PUF60, PWP2, PYGB, PYGO1, PYGO2, PYM1, RAB1A, RAC1, RAC2, RACGAP1, RAD17, RAD18, RAD51, RAD51B, RAD51C, RAD51D, RAD52, RAD9A, RAE1, RAF1, RALGDS, RALY, RALYL, RANBP2, RANGAP1, RAP1GAP, RAPGEF1, RAPGEF2, RAPGEF3, RAPGEF4, RARS2, RASA1, RASL10A, RBBP4, RBBP7, RBFOX2, RBM14, RBM22, RBM28, RBM34, RBM8A, RBPJ, RBX1, RECQL, REG3A, REPS1, RETN, RFC4, RHCE, RHOA, RHOB, RHOC, RHOG, RHOT1, RHOU, RIN1, RIOK2, RIPK2, RIPK4, RIT1, RIT2, RNF126, RNF128, RNF186, RNF43, RNF7, ROBO1, ROCK2, RPA1, RPA3, RPF2, RSAD2, RSPO4, RTL1, RTP4, RUNX1, S100A2, SAP130, SAP30, SARNP, SC5D, SDAD1, SDC2, SDC4, SDHA, SDHB, SDHC, SDHD, SEC13, SEL1L, SELENOV, SENP3, SERPINE1, SF3A2, SF3B2, SGF29, SH3GL2, SH3GL3, SHC1, SHH, SHMT1, SHMT2, SIGMAR1, SIK1, SIK2, SIK3, SIN3A, SIN3B, SKP1, SKP2, SLC16A3, SLC16A8, SLC17A1, SLC18A1, SLC18B1, SLC22A4, SLC26A4, SLC40A1, SLC4A2, SLC71A1, SLC71A2, SLC7A1, SLC8B1, SLCO1B1, SLIT2, SLTM, SLX4, SMAD3, SMARCA2, SMARCA4, SMARCA5, SMARCB1, SMARCC1, SMARCC2, SMARCD1, SMARCD2, SMARCD3, SMARCE1, SMC1B, SMIM12, SMPD1, SMURF2, SNAP91, SNAPC3, SNCA, SNRNP70, SNRPB, SNRPD1, SNRPD2, SNRPD3, SNRPE, SNX9, SOCS1, SOCS3, SOD1, SORCS2, SORL1, SP1, SPARC, SPOP, SPSB4, SPTAN1, SPTB, SPTSSB, SQLE, SQSTM1, SRF, SRP14, STAG3, STAM2, STAMBP, STAT1, STAT2, STAT3, STAT5A, STAT5B, STAT6, STIL, STK38, STK38L, STRAP, STUB1, STXBP3, SUCLA2, SUCLG1, SUCLG2, SUDS3, SULT2B1, SUN1, SUN2, SUPT4H1, SUPT5H, SYCE1, SYCE2, SYCE3, SYCP2, SYCP3, SYK, SYNCRIP, SYNJ1, TADA2A, TADA3, TAF1, TAF11, TAF12, TAF5L, TAF6L, TAMM41, TARS2, TBK1, TBL3, TCEA1, TCF12, TCF3, TCF4, TCF7, TCF7L1, TCF7L2, TCP1, TECTA, TEK, TERF1, TERF2, TEX10, TEX12, TF, TFR2, TG, TGFA, TGFB1, TGFBR1, TGFBR2, TGFBRAP1, THBS1, THEMIS, THOC1, THOC2, THOC5, THOC7, TIE1, TIMELESS, TIMP1, TIMP3, TINF2, TIPIN, TLE1, TLE3, TLR4, TMCO2, TMCO4, TMEM125, TMEM134, TMEM147, TMEM209, TMEM230, TMEM38B, TMEM53, TMPRSS6, TNF, TNNI3, TNNT3, TNPO3, TOMM20, TOMM40, TOMM70, TOP2A, TOP2B, TOPBP1, TP53, TPBG, TPI1, TPRN, TRAF2, TRAF3IP3, TRAF6, TRAP1, TRAPPC1, TRAPPC10, TRAPPC2, TRAPPC2L, TRAPPC3, TRAPPC4, TRAPPC5, TRAPPC8, TRAPPC9, TRIM22, TRIM28, TRMT1, TRMT9B, TRNT1, TSC2, TSEN15, TSHR, TSR1, TTK, TUBB1, TXLNG, TYMS, TYR, TYW1, UAP1, UBA2, UBA52, UBA6, UBB, UBC, UBE2D1, UBE2D2, UBE2D3, UBE2E1, UBE2E2, UBE2E3, UBE2I, UBE2L3, UBE2N, UBE2O, UBE2V2, UBE3A, UBR1, UBR2, UBXN10, UCHL3, UCKL1, UFL1, UGCG, UGDH, UGGT1, UGP2, UGT1A1, UGT1A6, UMODL1, UMPS, UQCRFS1, UROS, USP21, USP22, USP3, USP30, USP38, USP44, USP5, UTP15, UTP20, UTP4, VANGL1, VANGL2, VASP, VAV1, VDAC1, VDAC2, VDAC3, VEGFA, VHL, VMP1, VPS35, WAPL, WARS1, WASL, WBP11, WDFY3, WDHD1, WDR12, WDR18, WDR3, WDR36, WDR43, WDR48, WDR5, WDTC1, WNT1, WNT3A, WNT5A, WWTR1, XAB2, XIAP, XPNPEP1, XYLT1, XYLT2, YARS1, YARS2, YBX1, YBX3, YEATS2, YOD1, YWHAB, YWHAQ, YWHAZ, ZC3H8, ZC3HAV1, ZER1, ZFP1, ZNF629, ZNF768, ZNRF3, ZP1, ZP2, ZP3, ZP4, ZYG11A, ZYX
